Paper: PMC7934464
Source: Rummagene, which extracts columns of genes from supplementary tables. Genes are given as human symbols even where the study used another organism, and not in the table's order.

Column: 40104_2021_554_MOESM1_ESM.docx-0-Gene
Caption: were cleaned using an RNeasy Mini Kit (Qiagen). RNA was quantified with a NanoDrop (ND-**1**)  Additional file 1. Table S1. Primer sequences designed for qPCR analyses
Genes (9): AGMAT, FGF10, FGF7, HGF, ODC1, SLC2A1, SLC5A1, SLC7A1, TUB
